Paper: PMC3335743
Source: Rummagene, which extracts columns of genes from supplementary tables. Genes are given as human symbols even where the study used another organism, and not in the table's order.

Column: v1.xml-Table_2-Gene
Genes (14): ALS2 ANG ATXN2 CHMP2B DCTN1 FIG4 OPTN SETX SOD1 SPG11 TARDBP UBQLN2 VAPB VCP
